Paper: PMC9379982
Gene lists read by software from the paper's tables and supplementary files (Rummagene). Names were converted to human gene symbols, whatever the organism studied; row order is not kept.

Column: mmc2.xlsx-Up-regulated_genes-Gene_symbol
Caption: Supplementary data 2
Genes (1295): LACTB, CCDC110, PGRMC2, LRRC8D, CTSB, UFM1, GLS, SPRED1, LRCH2, NRIP3, TTC13, ZNF654, PGK1, TPST2, PPP2R2B, GSK3B, SLC30A7, SRPX2, ERGIC1, ATP2A2, LGALSL, CMTM4, EGLN1, TMEM25, TEAD3, TRIM61, LRPAP1, DCTN5, C1orf53, ITGA2, TIMP1, FICD, DUSP4, GFM2, EMILIN1, FBLN5, TRIT1, DAPK3, SVIL, RARS2, RNF215, LOXL2, TRAK1, VKORC1L1, TRAF4, DSP, ZFR, COXFA4, KLC1, SPRY1, MAP3K1, PGAM1, RAD1, HYAL2, CPEB2, NIPSNAP3A, NTF3, PLEKHA6, SUCO, SCD5, ZNF568, CEMIP2, USP44, C1orf198, SCAMP1, SYNC, ZNF561, TMEM259, LGMN, TMTC3, KCTD15, ABCD1, S100A11, GDPD5, FAM43A, EIF4G3, INPP5F, GALNT5, CAMK1D, PVR, SGPP1, DAP, SLC35B3, ARL1, CD9, DDAH1, MICOS10, B4GALT7, FGF1, VSTM2L, ARHGEF4, TMEM41A, DNAJC5, SDF4, CDC34, PPP1R3C, C3orf70, VTN, MTPN, DHRS7, MAMDC2, TSPAN2, WSB1, PGAP6, PGM1, ANO10, SHISA4, YIPF2, EPB41L5, SLC46A1, MAGED1, NEXN, WFDC1, ITGA6, ACOT2, H2AJ, LUZP1, CCDC47, SETD3, CAV2, SYT1, GCNT4, ADAM23, RUNDC1, CCDC126, KCTD20, NFASC, ZDHHC9, LIMS1, ERLEC1, TMEM248, GPR39, ARSK, RBM24, PGAP4, TMED5, GOLT1B, MAFK, TAGLN, LHX9, TIMP2, MGAT1, TMEM134, TMEM87A, USP53, PLPPR2, ST6GAL1, ZMAT3, SEZ6L2, SAMD12, LGALS3BP, PSMA5, YAP1, SH3RF1, GDE1, RNF11, GNPTAB, FAT1, PLS3, MGP, SH3GL2, CERS6, IGFBP5, NRP2, HSD17B6, RYBP, GOLM2, GPR137B, MACIR, SLC38A11, ITCH, RAP1B, TLE5, ATP2C1, RASSF3, EXTL3, MAP6, ANAPC13, DNAJB5, RGS4, RND3, EMC7, RNF121, CALD1, FADS3, NBDY, ATP6V1D, PDCD1LG2, TES, EDEM1, ZNF320, ADCY6, BAIAP2L1, DNAJC3, TNFRSF10D, EDEM3, GALNT3, DLG1, TMEM184B, SLC16A2, SLC35A2, PRKD1, SLC39A13, WDR41, COPB1, TSTD2, CAP1, GNA11, PNMA2, ITGAE, CLMP, LEPROT, PTS, TM2D1, ATG101, RCAN1, CERS5, LEMD2, LYN, CAMKMT, RELB, IMPA2, TM2D2, NHSL2, LMOD1, OBSL1, DVL3, AFAP1, LPGAT1, TMEM165, PLA2G12A, MAGI1, PTPRK, STARD3NL, SLC39A14, MINDY2, ENTPD1, CNNM2, FKBP14, GALNT1, JPH2, FZD7, ZNF597, CDKN2A, FGFR1, SNX19, HAS3, ARL4A, ELOVL3, P4HB, FBXW5, ITGBL1, SCO1, NDUFA1, ARF4, SSTR1, PRICKLE1, BPNT2, SMPD1, CCDC107, TMED4, TMED2, CD63, PHKB, TRAF5, TGDS, ACTR3B, BCL2L2, NCOA3, PHTF2, THSD4, REEP2, GDNF, ORMDL3, UBAC2, SCG5, YKT6, H2BC4, PEX13, CDK2AP1, TSPAN6, STK26, COL4A1, WFS1, PRKCI, CAND2, COG6, PHLDB2, MCTP2, SSR3, EXTL2, PDLIM5, SNAPC3, MEF2A, CALU, NANS, ARHGEF17, C1GALT1C1, MMP24, EFNB2, HM13, CCNYL1, AK3, EXT1, COQ10B, HMOX2, SERP1, SYNGR2, EMC10, SRF, TRAPPC2, SNX25, CSF1, FKRP, CD36, PDE1C, RWDD2A, MSRB3, ZNF365, EFCAB14, BTBD3, LUM, C1orf122, ZNF622, CORIN, CNNM1, ERP44, KDELR2, SHB, DCLK2, AOPEP, UGP2, TMEM132A, GATA6, STK38L, RCN2, DYNC1LI2, KANK1, PCDHB14, HPSE2, HLA-C, EVI5, EXT2, SLC4A3, CHST7, PRKACB, SYNPO2, SLFN12, ATP6V0E1, ERO1A, SRPRB, MLXIP, SRP19, RAB1A, SLC38A10, KRTAP1-5, ALG2, TM9SF3, FZD6, GALNT6, LRRN3, ITPR1, TRPM4, CEMIP, SPOPL, CLPTM1L, SDC4, AVEN, SCAMP5, TMEM181, SERINC2, CSRP1, POC1B, TMEM171, ZNF136, MGAT5, GYS1, CNN3, ATOX1, SIRPA, TWSG1, MAP2K1, KLHL5, PDXDC1, ROCK1, TMEM87B, ADAMTS12, WWC2, SENP5, ZNF699, SIPA1L1, TAF13, WDFY1, RWDD4, FOXL2, SGCB, KRT34, MSI2, CCND1, CPEB4, SYPL2, FGL2, LRP10, NPDC1, TXNDC12, FUCA1, EIF5A2, TINAGL1, ZFHX2, TMED3, NPTN, ASPH, OPHN1, TXNDC15, SLC39A4, XPR1, AMPD3, ZNF439, NCBP2, OTULINL, SLC71A1, JCAD, RFLNB, SERTAD4, ZNF804A, KIAA1191, TCEAL1, TTLL7, JAM2, PTP4A3, NT5C2, GALNT2, SETD7, ZNF69, MRAS, RGS3, INPP5A, CHPF, KRT18, CERCAM, RNF7, PPP1R12B, IL33, CDH13, HOXC10, IGFBP7, FOXF1, ERGIC2, ENTPD5, CEBPZOS, ZNRF1, PERP, ATP11B, ANO6, UBE2Q1, PICALM, TNFRSF10B, SPAG4, CCDC14, SPATA2L, C1orf52, TSPAN13, FGF2, ARHGAP23, PTPRB, TMED9, AGRN, ARHGEF25, GPR180, DSTN, ACTR3, GNG12, NUDT22, KIF1C, LMO7, RPS6KA6, ATXN10, CCDC81, DPH3, BMP6, GLIPR1, MFGE8, HSPB7, SCN9A, ATP10D, LRP5, RDH10, KRT80, H1-2, GPC1, C2CD3, PRNP, TUT7, PPME1, SLC30A5, TXNRD1, AMIGO2, DYNLT3, CCL2, RHOJ, TMEM45A, SMOC1, AP1S3, MYL12B, NR2F6, FZD9, SINHCAF, ADIPOR1, AARD, GRAMD2B, MFAP3, MIER2, SLC35D4, PRPS1, TESK1, SEMA3C, ITFG1, C2CD2, H4C9, NUS1, PEA15, AKIRIN1, CDC42EP3, APMAP, BRSK1, NDUFC1, ARHGDIB, KLHL18, CGREF1, ARV1, PELO, MEGF6, NGRN, TDG, MFSD12, SLC44A2, POPDC2, EPHA2, MARCKSL1, PDLIM7, TOMM7, VOPP1, PREB, TGM2, CNN2, GAS6, SAMD10, GLIS2, SARM1, MFAP5, SLC39A9, NFE2L3, VMA21, IRAG1, WDR44, FAM174A, HOXC11, ARPC2, HEBP1, TOR1A, SDF2, ARL8A, PCDHGA2, ABAT, RAB9B, TM7SF3, SORT1, RASGRP3, ABCA3, CUX1, PARVA, ERBB3, RNASEH1, POFUT2, HACD1, ARHGAP39, IGIP, SLC22A17, MFSD1, RUSC2, RAB23, CRIM1, SEC24A, KIAA0319L, AMFR, DCTD, ARHGEF9, ARL10, GJA3, TMEM9B, HUNK, PON2, LASP1, LACC1, CTBS, DPY19L3, PLEKHA1, LRRC42, FAM199X, NT5DC1, CKAP4, PHKA1, TRIM32, FMN2, HSPB1, INA, MCFD2, SPRED3, ACVR1B, PCDHB13, CNIH1, CHIC2, RPN1, FSTL3, KCNK1, SCYL1, EHBP1L1, FNDC3B, ADSL, C10orf88, DRAM1, AKAP6, MAN2A1, MAGT1, SLC29A1, TERF2IP, YIF1A, PELI1, NFAT5, B4GALT2, FBLIM1, PTPRD, DOCK7, OSTM1, TGFB1I1, MAP6D1, EXTL1, PPP1R3F, ARRDC4, GSAP, WDR45B, DNAJC10, PIP5K1C, PRSS23, EFEMP2, WDR1, ATP7B, CLINT1, DKK3, PLXNB3, CACNA2D1, INAFM2, ARNT2, ANXA6, LIMCH1, PACSIN2, NEK7, MBNL1, B3GALT2, LRP12, KLHL42, NSF, DNAJB9, INHBA, GBP1, ITGA1, CBARP, CLCN5, ZNF219, CDK6, ICAM1, TMEM47, STK17A, TTYH3, PDLIM4, SLC30A6, INTS13, JKAMP, TMEM263, ADAMTS7, YIPF5, DNAJB14, SLC35E1, DESI2, ADAM19, CHCHD10, FANK1, CNST, TVP23C, SCYL2, TLR4, SHROOM2, OVCH2, TOM1L2, PPFIBP2, TMEM167A, TANGO2, RFTN1, F3, PPP2R5B, BPGM, NUCB2, PIGP, MAN1A2, PDIA5, KRT17, TNFRSF11B, PSD, APBB2, ADRA1B, RNF217, GREM1, ST6GALNAC5, CMIP, GPRC5A, POLR3E, ANKRD6, ANXA5, PMEPA1, ARSB, NFYB, LEPROTL1, UCHL1, CALHM5, FAM3C, STARD13, ZNF160, CAPZA2, EGFL7, TMEM59L, POGLUT2, MFSD2A, HCCS, KRT33B, BDNF, C5orf24, B3GALNT2, SYNGR1, RRM2B, COBLL1, PCDHGB1, NR5A2, PRDX6, SULF1, MYOCD, C5orf15, PLPP5, MOGS, STK39, SUSD5, SCARF2, PSKH1, USO1, TGFBR1, ELL2, AK4, CCNQ, HOXC8, RNF41, IDH2, LRRFIP2, ZYX, CMPK1, REEP5, TMCO1, UBE2J1, NRIP1, FGFR2, RAPH1, ANKRD2, ARHGEF10L, B3GNT2, ZNF703, DAD1, TEX2, ACTG2, CYP26B1, PLEKHA3, FSCN2, WWC3, TCEAL3, ADRA1D, SFRP1, NLRX1, NBL1, SLC15A3, COL4A4, RIN2, RGS5, SLC25A4, RIC1, H2BC12, ANKRD1, FAM13B, FLT1, RYK, IGF2BP1, MGRN1, IQCJ-SCHIP1, PDK1, OSTC, IDUA, HSPB8, POMP, MAPK9, SAMD4A, FAM177A1, FBXW11, ZNF528, VAMP3, PPP1R16A, NMD3, CAMK2G, P2RX5, SHANK2, SEPTIN7, TNFAIP1, MAN2B2, RMDN3, SIL1, PLOD1, RIT1, LTBP1, WTIP, ANKH, MYL12A, P3H4, YTHDF3, KCNC4, SEPTIN6, SH3GLB1, SENP2, COX14, BCAM, CD82, ALG11, SAMTOR, PTDSS1, PINK1, XXYLT1, ZNF468, SSH1, ROGDI, TSLIG3A, KIAA2013, SEL1L3, CCZ1, IVNS1ABP, CCDC50, FHL2, EFHD1, PAPPA, SEPTIN10, UGGT2, KLF5, NIPAL3, BTBD1, ZBTB18, NUDT4, HHAT, SELENOF, TVP23B, SEC23A, P3H3, ICAM5, TMED10, MELTF, TMEM255B, CITED4, CNEP1R1, DESI1, HTR1B, NME4, EIF2AK3, NACC2, RNASET2, MACF1, ATP13A3, PRDX4, CPNE7, CCL7, TPM2, AGFG2, MFAP3L, XYLT2, SNX11, IL11, GFPT1, NAV3, TNFSF18, PTTG1IP, SMARCD3, RRAS2, GJA1, EHD1, SLC35A3, KCTD1, BLCAP, RGL3, GALNT18, GDF6, MXRA7, ALPL, MATCAP2, NTN4, NPAS1, KLHL35, MYADM, P3H2, SLC20A2, CAP2, ATOSB, IVD, NUAK1, DDA1, TSC22D1, CYFIP2, CREB3, CYB5R1, GORASP2, LMAN1, ZFAND5, SLC12A4, YIPF6, CNN1, RAC3, THUMPD2, DNAJB4, DUSP5, SORBS1, LRP2BP, HSPA2, NLRP10, C12orf75, RASSF7, LRRC1, PSD3, QPCTL, SOD3, ACTN1, ZDHHC5, FGF14, TSPO, ERCC6, SCOC, PLXNA3, CCZ1B, SLC1A1, PTPRJ, NAGLU, ARHGAP1, GBGT1, ASB2, TOR1AIP2, CCNE1, SLC41A1, CPPED1, SHROOM3, UBR1, IGF2BP3, ITGB5, THBS1, RBM18, PICK1, FERMT2, CTNNAL1, PRAG1, ACOT1, SPCS3, CCN2, GALNT10, RAI14, RAB15, SGMS2, PKD2, GPX8, RAB6A, PLAT, MPZL1, TPM1, CPD, MORC4, ENAH, DHRS7B, TNIK, SATB2, H2BC5, ATP6AP1, ALPK2, SLC14A1, OLR1, PURA, B4GALT4, LPP, SLC7A6, B4GALT5, CDC42BPA, TFG, RASA2, FNDC4, SLC31A1, CDH6, H4C8, ADARB1, ALDH1B1, MALT1, BTRC, TGOLN2, ANO4, TCEAL4, ACBD3, DNAJC6, PTPN1, PTPRF, TSPAN9, COL4A5, SCARB2, SELENOT, ENDOD1, PNPT1, H2AC6, RAB5A, HAGH, FAM162A, TNS1, MICALL1, SLIT3, MMP24OS, BOK, FAS, PITX1, KDELR3, GOLGA5, ENTPD7, ZSWIM4, RASAL2, RESF1, NOMO1, TBC1D8B, ZMYM6, STX12, RASD2, PEDS1, HEATR5A, MORF4L2, LOX, NBEAL1, UXS1, DGUOK, NDEL1, SFRP4, NECAP1, GABARAPL1, THY1, SLC39A6, SARAF, PACS1, ACTA2, FHOD3, MAP4K3, INPPL1, NOG, KCNN2, EXOC6, LMBRD2, SLC35F5, SLC9A7, BCAT1, PJA2, PAWR, G3BP2, MYLK, VCL, SPOCD1, USP15, ARHGEF28, TNFRSF12A, EOGT, PLOD2, FILIP1L, STAU2, HSPB3, SLC25A28, CDK17, RASGRP1, FNIP2, AHCYL1, TSPAN1, CFH, TMEM245, SEC62, MAST2, SUGCT, CTSZ, SEPTIN11, MFAP2, VEPH1, ARPC5, PCDHGB5, FRY, TMOD1, CHST12, CDH2, ARSJ, GRIA3, DMD, GOSR2, INSIG2, RTN4, ANKRD34A, BTN2A1, MYL6, LDLRAP1, RNF149, RCN1, IFIT1, KCNK6, MAN2A2, GPR107, SMARCA1, CD151, ATP1B3, KIAA1217, MOXD1, OXTR, ASIC1, LAMA1, CYP27C1, WNT5B, CELSR3, TCF21, PCED1B, B3GALT6, EVI5L, DCUN1D3, ITSN1, PALS1, RBPMS, FAM168B, EVA1C, TEKTIP1, PPFIA4, HDDC2, ANGPTL1, DHX32, KDM4B, LIMS2, RHOBTB3, SPTY2D1, NAT9, UBL3, INMT, ST3GAL1, RBMS2, DGKA, SMIM3, NXPH3, ADAMTSL5, SYNPO, SLC2A5, MRTFA, RGPD8, NECTIN2, CHPF2, FNDC10, SELENOW, ITPR2, C11orf96, F2RL2, HEG1, C11orf24, TMEM39A, CD55, KCNT2, HOMER1, CSRNP2, NEDD9, SPECC1, CMTM6, STX6, B4GALNT4, MOSMO, FEZ2, KCTD16, NLK, SLC4A4, MBNL2, GABBR2, TRIM35, SLC51A, TFRC, SEC61A1, DENND3, FAP, UBE2W, PCNX1, PPM1H, PPP1R13L, RSU1, TRAPPC1, HSD17B12, IFIT2, ATAD1, EN1, WASF3, WDR47, SERPINE1, TNFSF4, STC1, CDR2, MICAL2, APLP1, KIAA1755, DTD2, ETV6, REEP3, SMURF2, CLTB, TOR1B, SOWAHC, HACD2, GUK1, EPAS1, ALDH18A1, SLC25A20, PIK3C2A, ADAM9, APLP2, ITGB1, SCIN, SLMAP, SECISBP2L, GPR155, CDK7, NR2F1, SNRPN, MGARP, RHPN2, VEGFC, ST3GAL5, SGCD, PHC2, GBP4, TOR4A, HPS5, P4HA1, VASP, SYDE2, LOXL4, YEATS2, SLC2A1, PCDHGA1, SSR1, VPS37A, SLC16A1, WNT5A, BNIP3, NIPA1, CUL4B, NPC2, AMZ1, MANEAL, PCDHGA4, MYL9, HSD11B1, SLC11A2, IGFBP3, DMPK, TST, PAPSS1, TPD52L1, DEGS1, PRKAG2, RNF141, SACK1H, SELENOS, SLC35G1, CHN1, RECK, SERPINE2, HK2, PCDHB2, CCPG1, SDC2, FOXL2NB, MTLN, AVL9, TIMP3, TMTC2, TP53TG3D, AKIRIN2, TUSC2, SLC16A3, GLRX, TMED7

Column: mmc2.xlsx-Down-regulated_genes-Gene_symbol
Caption: Supplementary data 2
Genes (1811): IFT172, NCOA6, UBXN1, KDM1A, LRRC75A, LDAH, INTS10, RBL2, ZFP36L1, SMCR8, FAM20C, OSBPL7, EIF2B2, KLF12, METTL27, RPSA, MYBPH, DBP, NDUFAF3, ETAA1, TBL1X, ARID5A, THOC5, APOL3, USF3, ENKD1, BLOC1S1, EEIG2, MED29, PRXL2C, CHST10, KATNIP, SDHD, SLC24A1, XPNPEP3, CLCN6, RAB38, ATP6V1E2, LYRM1, MED25, CRIPT, USP28, MTMR11, PPTC7, KIF26A, MRPL10, ADAMTSL1, HNRNPA1L2, SALL1, COASY, TAF9B, NLE1, PFDN4, NEK4, RANBP10, GAS7, GPR4, TDRD3, TMEM14B, HIP1, PARP1, CHRDL1, CCNI, SNX21, TAFA5, LIX1L, IRF6, DNAJA4, ADNP, TENM3, GABPB2, BRD7, EEF1A1, TXN, TXNDC16, TBX5, ELN, PCSK9, IRF2, PRTFDC1, COL6A3, PYGO2, TP53, EYA1, CRAT, CNRIP1, SF3B5, SBSN, NDUFV1, HAS1, NUDT6, EBAG9, LDLR, RALGPS2, ZFYVE28, TIMM44, DPYSL2, TFCP2, LTC4S, SAMD15, HEATR6, IFT56, TACO1, HAAO, ARLN, PKDCC, CACNA1A, RHOBTB2, PPP3CB, COQ8A, FOXP2, IBA57, RBM48, COPZ1, NDUFS3, TSEN15, MT-ND1, SCYL3, NIPBL, MMS19, WASHC2C, GPN1, UBE2E3, TBX18, MRRF, ZNF395, PHB2, DVL2, MAPDA, GSTM4, MMP19, ZSCAN30, GLI1, RMND5A, ZNF214, SPSB2, MED20, PEX16, DNTTIP1, TRIM44, MRPL2, TTLL5, SEMA6C, STK16, ERAP1, GANAB, FBXO3, EIF3D, CCL28, NT5C3A, THAP7, RCBTB1, RSRC1, GDPD3, AP4M1, VASH1, ALDH9A1, PMF1, AAMP, NFE2, HTRA3, N4BP2L1, PPT1, CMC1, NPTXR, STX5, C14orf93, ERAP2, GLE1, SAMD9, ZFYVE19, TMEM64, ARAP1, ARHGEF2, BCL9L, LRRC58, ARHGAP6, MTIF2, SNRPA, EEIG1, APBB1IP, RNF24, CRIP2, GUSB, IKZF4, RPLP2, MRFAP1, RAP2B, TENT5B, LPIN1, TATDN1, EFNB3, DIO2, COG4, NHLRC4, USP40, ZNF185, KLHL12, CYP2S1, IK, CNTRL, ELP1, ERP29, HSPBP1, RPS7, MPZ, SCCPDH, SPATA7, TCF7, CZIB, ABHD14B, METAP1D, DSG2, STMP1, ZNF217, SMU1, NFIB, RFFL, MN1, NTN1, NQO1, MAP3K4, FOXQ1, SECISBP2, RELN, MLKL, GLUD1, MZT2B, HSD3B7, UBXN2A, USP21, TMEM218, HOXA6, BACE2, TTC32, FADS1, SNX14, TBX3, ZFHX4, MRPS33, CTDNEP1, EMB, ACIN1, LSS, SH3BP1, SENP1, NHSL3, ANKRD28, GFPT2, IRAK3, PSME3IP1, NHS, GCLC, FBXL14, SIM1, TRMT5, PCNT, ULBP1, CWC27, PHIP, VPS28, ANP32B, RNH1, FAM217B, SLTM, TAF3, BLMH, PHKA2, CC2D2A, HNRNPH2, ORC2, INPP5B, SLC29A2, ANXA7, HDGFL2, KAT6B, MID1IP1, OAF, PHF7, MT-CO3, AQP1, ARHGAP42, EYA4, DALRD3, ADAMTSL4, TACC2, VPS72, NUBP1, TMT1A, ZFAND2B, EAPP, SNAP47, JMJD7-PLA2G4B, ERFE, CELF2, DRC9, PLPP3, PARP16, GCDH, SEPTIN9, TRAF1, CYP1B1, IFT80, NEMP2, MAPK3, RPLP0, ACE, DPH5, FAM53C, NCBP3, POR, SLC16A7, LMNA, HNRNPUL2, RCAN2, PCM1, MGMT, GPR68, FAM227A, SUCLG1, WASHC5, TMEM154, SREBF2, PQBP1, COX15, ARMH3, ICE2, NFATC4, RSL24D1, COQ7, RAD52, KATNA1, CARD8, SETDB1, CCBE1, PCBP2, GPKOW, HPS4, PLEKHG1, GSTM1, EPB41L3, UBALD2, RPL4, CREBBP, SUOX, ZNF518B, ARFGAP2, SETD5, TRMT10B, JRK, SKAP2, TP53BP1, SLC38A6, GCFC2, HNRNPF, STMN2, HTT, SMAD6, PID1, SMAP1, CCDC28B, GALK2, SCARA3, HEPH, MIDEAS, TMEM53, MOB3A, PYCARD, ZNF318, MAP4K4, SKIDA1, ZNF619, RAB11B, OLFM1, CEP83, OMD, METRNL, ZNF362, PRKAR2B, VIT, PLEKHG4, BTG1, RPUSD4, HMGN3, CYBA, POSTN, BLVRB, SAMD14, WDR74, ELFN1, ASH2L, MRPS31, SLX4IP, MVP, CUL4A, AHRR, BAIAP2, ALKBH8, DCP1B, OPLAH, SLC43A2, SLC1A3, PNMA8B, GLIS1, BMI1, HENMT1, KCTD18, RAPGEF1, WDR54, PBRM1, FCHO2, SLC39A10, CA12, H3-3A, XRN1, RPL7A, VPS51, GALK1, PLPP1, ATG9A, CNKSR3, HAUS4, ZNF511, RCC1, VPS4B, TOX4, ARHGAP10, IFI35, DHRS4L2, NUP37, SAFB2, TRIM45, VSIG10, SNAP29, HOXD9, PHYH, IL17RC, NACAD, KAZN, HAND2, NELFA, RAB13, STAP2, ME3, APOBEC3C, TAF8, FMR1, OSER1, LIMD2, HOXB2, KCTD3, SENP6, ZFP41, PTPA, CHST14, URM1, METTL15, DNPEP, ZNF75D, RPS15, CALHM2, DLG5, ABTB1, EMP2, INTS7, WARS1, ENSA, TTC5, ALKBH2, CASP8, GDAP1, RTN4IP1, EFHC1, CLEC3B, ZC2HC1A, NDUFB10, CLGN, CCDC71, SNX1, PTPRA, NCALD, APBA2, MAVS, JOSD1, STARD9, NEK1, IL7, XPC, ENPP2, LIAS, NKAPL, NCAM2, ZNF438, CCDC121, VAC14, AGO1, PBX1, SMAD1, TMEM101, ZCCHC14, RPL10, XRCC1, RAC2, IFT57, PEAR1, IDH3B, MEIS2, LOXL3, PLD2, TDP2, CBFA2T2, ICA1L, EXOC3, TTC31, CBR3, CDK11B, NKAP, FUZ, FAF1, DCPS, PHACTR1, PEX39, HMGN4, N4BP2, SERPINB1, DIS3L, RAB8B, DAZAP2, CAPS, DEDD, SH3BP2, TRHDE, TAMALIN, ZNF184, SPIN1, RPL14, MAP10, ZC3H3, GTF2A1, AKT2, ATP5MC2, DLST, ZBTB17, SSRP1, SMAD2, HOXB13, SMARCAL1, METTL4, TOP2B, NMT1, HHIPL1, CDHR3, CAVIN3, SLC25A34, TRMT1L, COPG2, ACSS3, CEP44, PLAC8, MED13L, RNF40, ABITRAM, KDM2A, MYO9A, STX8, SUN1, EIF3K, AVIL, SP3, HSPBAP1, TSPYL5, GSTZ1, TGFBR3, SLC2A4RG, SMIM20, WDR81, TRAF3IP2, SNX2, COQ8B, HMOX1, ARHGEF6, PCBP3, C2orf76, COL21A1, WEE1, ZNF608, PIP5KL1, FTO, WDFY3, LRIG3, DOCK3, PTGR3, LAMA5, HDAC4, NFYC, NACA, POLR2G, ANGEL2, CNTLN, HCLS1, MID1, ARHGAP29, INTS14, LONRF1, ELOVL2, DENND2A, IHO1, ZCRB1, NSMCE2, STAT6, KAT6A, RGS12, KAT5, C1orf56, AGO4, RBM39, SAXO6, APOBEC3F, VASN, AHNAK, TOP1MT, LRRC20, RAB30, AP5S1, CYB561, PTGS1, ARRB2, PTPRQ, PITX2, RNF213, SP1, NFKB1, CDKN1B, KLF3, KIFAP3, ACYP1, CCDC102B, GPATCH8, MAB21L1, NAALADL1, HACL2, SAFB, CASP6, ZNF621, TCF12, SOX12, ZNF300, ANKRD35, LMLN, USE1, UXT, PDE4D, ZNF521, MTO1, TAF2, MTMR4, CD248, APOBEC3G, CABCOCO1, EML1, FGGY, HS3ST3B1, NIT1, VEZF1, GLB1L, CDC25B, RPL11, TMTC4, NAAA, YBEY, ZNF326, VIRMA, NIN, SPATC1L, ZNF423, COA8, SNED1, ABRAXAS1, CYTH1, PHF14, H1-0, GABPA, PHGDH, SHMT2, CREB3L4, PRKCSH, GNAI1, CASC3, CAST, TYMP, IFT52, KCTD12, ZMYM3, ARF5, MMAB, HSD17B11, MGST1, STIM2, B3GNT8, SPTAN1, PPP1R37, AMOT, TRIM25, SUMF2, CARD6, CEP15, DCLRE1C, TMEM18, HOXA7, B3GALT9, RADIL, FAHD2B, HNRNPA1L3, GLG1, NAIF1, ZBED5, ZNF706, TMX4, SEPSECS, TAF5, TCF4, PCDHGA11, FAM53B, ZNF268, HELB, DHRS4, TMEM39B, DPH1, NSL1, ZMIZ1, PYGL, CNOT6L, SLC47A1, PARP4, MKS1, TNFSF13, DZIP3, CPNE1, SNUPN, SAMD11, SH3KBP1, WDR70, TCHP, BABAM2, APOL4, MAPKAP1, ADCY7, AKT1S1, CSTPP1, IP6K1, LYRM7, TPP2, ZCCHC24, ADGRL2, CLIC6, BEST1, PTPN18, RAET1G, AHR, CLDN24, PCDHGA6, GNG2, RPS2, TCEANC2, SCMH1, ACAP1, TUT1, ZNF76, SMC3, ETV3, RNF214, PIP4P2, ECHDC3, PAX3, PLPBP, PHF3, ATXN1L, C20orf96, SMAP2, PTGFR, PCMTD2, SIX1, DNMT3A, NRDE2, DCTN3, STAG1, PHF8, THADA, MTREX, CDC23, AARS1, WASHC3, PRPF19, PROSER1, PIGQ, ACTMAP, DCAKD, CREB5, UBXN7, CIMAP1B, TRAM1L1, LSM6, UNK, PGAP2, GREM2, CD72, RFXAP, TTC27, RACK1, AMPH, UBTD2, CDIN1, UBXN11, KNOP1, KDM1B, NFIX, NSMCE1, KAT8, DERA, NPHP1, CDKN1C, BNC2, WDSUB1, FOSL2, MRPL11, NUDT21, PTPRS, WIPF1, POLR1D, PHYKPL, MED16, SPTLC3, MRPL48, ECPAS, INVS, DPF2, VWA5A, APEX1, SLC17A9, BDKRB2, ISOC1, MIA3, SAMM50, MDFIC, PIM3, ARMCX1, TSKS, ASCC1, PRPF38A, ADIPOR2, NOSIP, MATN2, UBTF, PPP2R5A, PPP2R5C, ASL, PDCD7, QRSL1, SNRPD2, TMEM120A, PRR13, APH1A, ADCY3, TMCO6, ZNF599, PXK, RECQL5, RPAP2, SNAI2, SLC6A15, ERBIN, NEO1, GRAMD1B, SLC49A3, ZSWIM1, WASHC1, EIF4E2, MED12, PDPR, ZNF331, CTSC, PRRX1, FAM76A, CNBP, APCDD1, PARN, HOXD10, TYSND1, NFX1, THG1L, CARD10, NAP1L1, ZNF618, JAK2, WDR7, ZNF385D, CEP89, PLXNA2, NUMA1, CTBP2, RAD51C, CYGB, NEK3, DPH6, TAB1, TBC1D5, PRPF6, CPXM2, BROX, DMAP1, CREB1, KIDINS220, PCNX2, KLHDC8B, MARF1, PIGC, SMG1, DIP2B, RPS13, GALNT14, CRLF1, SPATA13, APPL2, CCDC74A, FOXJ2, AGTRAP, FUNDC2, ATG3, UNC45A, NSD1, TSNARE1, SUCLG2, PRSS3, RPP25L, HABP4, CHP1, SETD1B, ENOSF1, SREBF1, STXBP5, PALM, DYNC2H1, PPARD, CCDC28A, ZNF397, TUT4, SELPLG, NCOA5, TBX4, FNBP1, PCDH18, RFXANK, FAM204A, ACOX2, RNF144A, SMDT1, GAREM2, DENND4C, TSPAN14, PAN2, APOC1, MTHFR, PCIF1, ZNF22, PPIE, ISYNA1, ZC3H13, PCOLCE2, BUD13, RSBN1L, POPDC3, RPS6KA2, MORN2, SYNE2, G0S2, ABCD4, MBTD1, MSL1, CCAR1, SLC7A8, PHF2, NPRL3, CAPG, TMEM119, CDH18, ZNF532, SORCS2, ZNF518A, VAPA, TNK1, WRN, AHNAK2, GNE, SDHAF4, NEK11, PHC1, TMEM204, RUFY1, ELFN2, HOMEZ, HDAC6, CNPPD1, ZMAT2, ACAD10, ZNF609, PRR16, PRX, ATF7, SMAD4, ZNF768, NFIC, AMZ2, MTMR14, ARHGAP21, EIF2D, EYA2, RBM3, UBE3B, KIF5A, S100A10, NXN, FYN, ADRA2A, APBB3, SORBS3, NPRL2, TUFM, TRIM2, SWAP70, CTBP1, EML3, VWA1, VPS33A, CFDP1, TAF1, BAALC, CTDSPL2, IRX5, KHNYN, DCTN2, ERC1, LGALS1, TNFAIP6, SNCG, HCFC1R1, BRD8, CXXC5, STK32B, ZNF236, PATZ1, TKT, RPL19, FBXO17, ZNF446, RASD1, CORO2B, PRR14, STMN3, NEK9, ITSN2, DSTYK, CTH, OBSCN, LSM14B, KIF3B, STEAP3, ANAPC4, IFTAP, CACHD1, ATP23, MYCBP2, METAP2, AKR7A2, CPNE8, UFL1, DMAC2, RAD17, NUP133, UBL4B, THAP12, KLF11, SLK, RNF220, ELP4, RPS16, RASL12, NFIA, EMILIN2, FEM1C, RNASEH2B, DNM1, PRRX2, EPHX1, EXOSC7, ZNF487, NNT, STOML2, ACADS, EPHB3, NPR3, GHDC, DDX46, CENPP, TNFRSF1B, FLRT2, SYNE3, HNRNPA1, LRRCC1, ZFP64, RFX2, CASP7, GPAM, CCDC188, ATXN3, ISY1, NR1H3, MRPL45, IFT74, TCF20, PHF20L1, MAP1A, MAP2K5, FAM20A, HDDC3, TADA3, AUTS2, ARRDC2, SFMBT2, STRBP, ATF5, DCLRE1A, DNAJC7, FSBP, SIGIRR, MAPKAPK3, TMEM143, MRTFB, CCDC59, GSDMD, MAT2B, NQO2, WARS2, WDR27, BAZ2B, TRIM59, JAK1, SLC43A3, METTL13, CDC42EP4, CPNE2, ZNF844, RGS14, TNS2, MTHFSD, HSPA12A, PRPS2, SPEF2, RAPGEF6, TNFRSF1A, CCDC97, ATOH8, NRDC, NMI, TIAM2, RPS24, MAPRE2, SNRNP200, PARP11, ADAMTS1, CROCC, PTGR1, NDUFA10, TRIM69, LEAP2, ZNF74, KCND1, GYPE, LLGL1, CFAP20DC, ST7, ARMCX5, SRGAP2, RCOR2, PHF11, NSMAF, SURF2, TCEAL7, NR0B1, DGLUCY, CA5B, CNOT1, TSHZ2, CH25H, KAT14, MAPK14, TSHZ1, IFT88, NRN1, MRPS27, TBX15, TRPV2, LRTOMT, TUBGCP4, MACROH2A2, DOK5, KEAP1, POLDIP3, MLLT10, NR2C2, MXRA8, INTS4, SLC12A2, RINL, FMNL1, STX4, THYN1, LARP7, PPWD1, CLBA1, FOXF2, RNF169, NEFL, IRAK1BP1, UBE2D3, BANF1, HOXA5, SLC27A3, CCDC12, LIFR, IFT122, LDB2, PREX1, SAV1, UBL7, CLNS1A, GPR162, HOXD11, KLF13, PI4KA, PCGF1, STAG2, EXOC1, H1-10, MLLT1, ESD, GPATCH3, SFRP2, CLIC2, MAML2, ZNF598, SHLD1, PSMG2, CCDC152, CTDSP1, EIF4A3, COL11A1, FES, CRACR2A, THNSL2, BEND6, YJU2, RGMA, CRNKL1, CARHSP1, LIN7A, OSBPL5, GPCPD1, THOC1, LRRC46, OLFML3, CDKAL1, LRRK1, NTAQ1, NBPF12, TBCC, DECR1, CYREN, RPL35, SMARCD2, THAP3, DNAJC15, AGAP1, POT1, ISLR, NPM1, EIF3G, MT-CO1, DELE1, USP8, ZNF485, ECM1, WASF2, APPL1, S100A6, RTL6, TARS3, NHSL1, TXN2, ZMYND11, NAGA, QNG1, TLR6, RPL36, CIAO2A, CUTC, ICE1, ZDHHC6, AIP, SERPINB6, SEMA4B, PLEKHF1, PARP10, ITPK1, CNNM3, MRPS15, CHI3L1, MVK, FAM241A, SUPT16H, EFCAB7, IFT70A, QTRT1, GTF3C3, HAUS1, XAB2, FAIM2, LGALS3, CDC50B, CD40, RUNX1T1, MEAF6, MLLT6, TTC39B, DDI2, LAGE3, EPC2, MBNL3, HSCB, TRIP11, SNTA1, DHX8, EPS15L1, NSA2, ABL1, PTPRN, MEOX2, RAB27B, DPT, POLR2I, NTNG1, STK40, ANAPC11, TRRAP, DUSP16, HOXD13, COA3, ZFX, FBXW9, MRPS30, PPIL3, ARHGAP35, ALDH3B1, BICRAL, CD44, SNW1, UHRF2, ALMS1, MGA, DRC8, RAB34, PGAP3, C2orf68, EBF1, MTNAP1, PDIK1L, IFT22, BCAT2, RPUSD3, ALDH1A3, MYLIP, MYG1, RAB39B, CEP57, GTF3C1, PCF11, C2CD5, LYRM2, SESN3, LRRC49, THOC6, TFAP4, PABPC1, MSX2, TNFRSF14, THAP8, COQ5, PLCL2, GGA2, CYB5R4, UBE4A, GPATCH1, PAIP1, SNN, CHTOP, ARL2, TTF1, C1orf115, PLCD1, KMT5B, FBL, MAML1, FANCL, RARA, EMC4, KLHL13, XPO7, SVBP, USP19, DCHS1, PIKFYVE, GTF3C4, SDSL, ZNF34, SNAPC2, IRAK4, DFFB, TEX36, ZNF496, MON1B, FADS2, PSMF1, S100A3, HELQ, POLR2A, RNPEP, ASXL2, CWC22, MROH6, EPC1, TWIST1, SUMO2, LTBP4, NFATC3, NTHL1, EHMT1, XPNPEP2, C6orf132, PLEKHA4, CDK19, PPP2R5D, BCKDHB, CIZ1, CEP68, PNPLA3, TUSC1, ACBD6, NXT2, CHCHD5, PDGFRA, CEP164, ALDH7A1, INTS3, SMARCC2, DNAJB2, SMO, SSBP3, ZNF558, SCN1B, ZSCAN26, HNRNPUL1, DES, ZSCAN29, KAT7, HS6ST1, RPS8, FNIP1, CLIP3, EIF2B1, PGD, RPL38, SEPHS1, ZNF514, CRYAB, CHKA, VIM, PPID, VPS16, MED1, TAF4, ERCC1, IL15, TNNT1, CD109, PGF, RPS5, B9D2, SPG11, RIN1, CCR7, RETREG2, GALM, RAB40C, AMBRA1, USP3, RARG, ARMC9, SIPA1L2, ZNF385A, THAP11, MOCS1, PEMT, MAP7D3, CNOT8, PKN2, COMMD9, MRPL21, RHOU, WDR91, KITLG, GLIPR2, PPP5C, UCK1, ZNF334, CHRD, SEMA3F, PSME1, NDUFA9, SPAG16, VPS35L, CAVIN2, IFT38, EEPD1, FPGS, UTP20, R3HDM2, CDC14B, DDX27, RALGAPA2, CISH, ZNF764, DPM3, DLG3, TINF2, S1PR1, ECSIT, MDGA1, UBN1, PTPRG, BRD10, WDR35, ELK4, GLDN, CEP41, PWWP3A, HIC2, ENPP4, TMCO4, AGPAT4, CLCN3, NOL8, KDM3B, USP33, H3-3B, FARS2, DCP1A, OARD1, CYTH2, RBMX2, STX18, GATB, RPS21, TRMT10A, PDS5A, TOX2, CEP162, UNC5B, GMDS, RPL8, ANKFY1, EP300, SYT7, NOB1, NRP1, YPEL4, GATAD2B, TFE3, PRRT2, TRIAP1, ISL2, HIGD2A, KIAA0930, SBF2, PCDHGA12, MRPL54, TARS2, HNRNPM, BTBD2, CTDSP2, SIK3, INTS8, TNPO3, SYMPK, USP4, TMEM94, ACACA, STX10, MARK3, MSC, PPP4R3A, RAB3IL1, ATF1, MRPL9, ARHGEF40, PCID2, NR3C1, NUP54, C1QTNF6, CDK4, KMT2A, BASP1, EZH1, MAMSTR, HECTD1, ZNF16, TULP3, PCDHGB7, EIF2B4, EBF3, ELF2, BMERB1, RNASEL, PBX3, RALB, INSIG1, DAB1, MRPS18A, TPCN2, EIF2AK4, ZFYVE26, MAEA, NIBAN1, TYW1, FAM161A, ALDH3A2, LBR, PIK3R4, ATXN7L1, VPS11, NRSN2, SOX13, DNALI1, TBC1D8, TMOD3, USP54, CASP10, PPP4R3B, INTS9, OGG1, XG, TXLNG, PPIG, DRG2, GLUL, SCRN2, CIC, ANAPC16, ACER3, DGCR6L, DDX50, B9D1, PAF1, PDE4B, CARD9, DNAJC14, TAF1B, CAMSAP2, PSG5, PEX12, NAPRT, GRIN2D, TET2, ARL9, MTUS1, ZCCHC8, MDK, PRDM5, BOD1L1, ANXA11, PIAS4, FANCE, MRPL51, AP2B1, TXNL1, SCD, ACACB, ATG2B, PPM1N, PYGB, CNOT12, NEFH, TRNAU1AP, GRTP1, ZNF287, R3HCC1, CSTF2T, CXCL12, DSEL, SGF29, SIX4, BOLA1, ARHGAP17, THNSL1, P2RX7, EIF2A, RASL10B, CBX8, ARSL, PAQR8, HADH, C5orf63, UBE4B, TIMP4, EIF4H, APOLD1, TCTN2, ALDH6A1, SRBD1, ADD3, PPP1R7, OLFML2A, EFNA5, HMCES, PTEN, DCAF11, STRN, NPTX1, CTSL, ALKBH3, SNRNP35, GPHN, COL14A1, SEC22C, BRD3OS, SUSD3, USP35, TOX, MKNK2, ZNF740, IFI16, QARS1, DHTKD1, RPL18, SIN3A, SMIM10, ISL1, RAB36, THRB, OGA, ZNF664, ARPIN, RBM33, SASH1, PUS7L, GLI3, HDAC7, TSC1, STK32C, RNF112, GKAP1, ARID3B, RPRD2, PSIP1, BTBD8, SENP7, GAL3ST4, ZEB2, CARD16, KCNS1, IMPDH2, CEP95, BNC1, PIN4, CDKN2C, POLG2, MCUB, PDZRN3, KRR1, WWC1, RBSN, CCDC74B, PNMA1, NDUFB9, PRMT2IP, ZNF503, COG8, MCM9, ERI3, RBM23, HMGCL, TNFRSF19, PPIP5K1, HECTD3, NUMBL, AKNA, G6PD, GRHL1, SERP2, HR, ZNF350, NRBP1, MARCHF7

Column: mmc5.xlsx-Sheet1-Cluster_C1
Caption: Supplementary data 5
Genes (126): RGS12, ZNF185, SLTM, ZDHHC6, FANCE, SAMM50, FBL, CWC22, CWC27, RCC1, PPT1, TMEM39B, LRRCC1, FANCL, NPR3, MRPL21, RPUSD4, PCID2, ANKRD28, ACACA, IFT122, USP28, MCUB, PROSER1, SYNE2, SNRPA, SLC17A9, PTPN18, HNRNPA1, FES, TTC31, GDAP1, IMPDH2, DCPS, NDUFA10, KDM1A, INTS14, CNKSR3, LBR, ATP23, USP3, WDR27, HAUS4, CHTOP, PHF14, NRDE2, INTS7, DNMT3A, CRLF1, MRPL9, CPNE2, NSL1, PPP4R3A, SLX4IP, BRD7, CDIN1, CDC25B, SYMPK, INTS4, SMIM10, TACO1, NEFH, HNRNPF, BANF1, RFFL, TAF9B, PSIP1, EXOSC7, GPN1, TTC27, MRPS31, SP3, H1-0, CDC23, CNTLN, PLPBP, DMAC2, HNRNPA1L3, FUZ, GPAM, SPATC1L, S100A10, GNE, CASP6, DERA, LSM6, CEP41, NUP37, ZNF74, MRPL11, STOML2, CNRIP1, ARRB2, COMMD9, ZNF511, PEAR1, SUMO2, TOX, RAD51C, INTS9, SNW1, ZMAT2, CCDC97, GTF3C3, PCIF1, RTN4IP1, NUP54, FMR1, CYB5R4, PRTFDC1, CDKAL1, NUBP1, YJU2, CEP83, NLE1, NPRL3, SEPHS1, IRAK3, HS3ST3B1, TAF5, PRPF38A, TAF1B, THAP12, OGG1, CARD8, HAUS1

Column: mmc5.xlsx-Sheet1-Cluster_C2
Caption: Supplementary data 5
Genes (206): UCK1, SH3KBP1, APOBEC3C, RPSA, EFNB3, XPC, AARS1, METAP2, ACAD10, ADCY7, TMEM94, PYCARD, TXN2, ENPP2, EIF2A, NR1H3, MRPS18A, CARHSP1, SNCG, RSBN1L, RPAP2, OSER1, VWA5A, NKAPL, RACK1, MRPL2, APOC1, KIF5A, GFPT2, ZNF395, EBF1, PTGR3, C1orf115, QARS1, PIKFYVE, NACA, RGS14, PARN, LGALS1, GSTZ1, MTHFSD, STARD9, BCAT2, TNFRSF1B, RPS5, COQ8B, DES, SOX13, RPS21, IFI35, DALRD3, RALGPS2, ANXA11, RALGAPA2, RPP25L, NUMBL, EIF3K, RASL12, GMDS, GNG2, GLIPR2, MRPL45, DENND2A, CRAT, NOB1, TPP2, STX5, SBSN, KDM2A, DECR1, RPL36, FAM20C, CNOT12, TSPYL5, DNALI1, APOL3, G0S2, BNC2, GSDMD, TBL1X, APOBEC3F, PABPC1, ECSIT, SNED1, DPH5, PLCL2, PPIE, AMPH, APBA2, CORO2B, MGA, RPL35, HOXA5, CEP57, RPS2, EIF3D, RPLP0, PAQR8, SALL1, RBM33, SERPINB6, ZNF503, SDSL, TAB1, CTH, RPL18, ALDH6A1, FGGY, RPL14, KLHDC8B, SORBS3, HOXA6, SEMA3F, OLFML3, TKT, TOP1MT, PEX39, NHS, PPP2R5A, RFXAP, CASP7, NFKB1, RPS7, RPL19, DELE1, MAP10, POR, STAG2, BTBD2, TPCN2, RPL10, CXCL12, NMI, STAP2, ECHDC3, COQ8A, GLB1L, CARD16, COQ5, RPL7A, RPL4, GPR162, VPS16, AP4M1, FAM161A, PTEN, CHP1, ZNF496, GUSB, USP40, TSHZ1, RPS16, AGTRAP, NHSL3, IL17RC, WDR70, MATN2, DNTTIP1, DHRS4, RPL11, APOBEC3G, G6PD, MRPS30, VASH1, MSC, RPS24, RPL8, IFI16, SPATA13, WASHC1, MRTFB, ALDH9A1, SELPLG, PCBP3, FBXW9, GCFC2, LRTOMT, ZNF608, CRNKL1, GLUL, TRHDE, EIF2AK4, GDPD3, BLVRB, SH3BP2, TADA3, TET2, PCDHGA6, AMOT, FARS2, HEPH, KLHL13, ZNF518B, TMTC4, CREB1, TSPAN14, RPS15, BCKDHB, PKDCC, RAP2B, SESN3, PLD2, HENMT1, PTGR1, ARF5, OBSCN

Column: mmc5.xlsx-Sheet1-Cluster_C3
Caption: Supplementary data 5
Genes (61): BCL2L2, SNRPN, INMT, INAFM2, TMED4, IGIP, TMEM248, RRM2B, SCOC, CMTM4, MCTP2, MMP24, SYNGR1, TMEM87B, TVP23B, SLC25A28, TMEM59L, TMOD1, FANK1, H1-2, LEPROTL1, MOXD1, PLEKHA3, MXRA7, GCNT4, LRPAP1, PAPPA, NAGLU, TSPAN6, TUSC2, PMEPA1, H4C8, MAN2B2, PLEKHA1, SLC22A17, SLC9A7, RAB6A, FUCA1, SCAMP5, CHST12, SERPINE2, SMPD1, BTRC, NIPAL3, GPR155, SDF4, RMDN3, ORMDL3, LMBRD2, REEP2, FNDC4, PPM1H, CYB5R1, HSPB7, CD36, ERLEC1, DHRS7, ANKRD1, NOMO1, SCAMP1, ADIPOR1

Column: mmc5.xlsx-Sheet1-Cluster_C4
Caption: Supplementary data 5
Genes (43): NPC2, PRAG1, DEGS1, TOR1A, TMEM167A, PELI1, CCN2, MAP4K3, AKIRIN1, CMPK1, ARSB, THBS1, PPP1R13L, COQ10B, JCAD, CCDC50, CNEP1R1, ZMYM6, ARHGEF10L, RAB1A, PCDHGA1, SATB2, POC1B, TMCO1, FNIP2, DDAH1, EXTL3, LMO7, ARL4A, TMEM41A, CMTM6, TM9SF3, SGCB, HPS5, CRIM1, JKAMP, PTP4A3, HAGH, KCNN2, NEDD9, VMA21, SELENOW, PPP1R3F
